Source: Rummagene, which extracts columns of genes from supplementary tables. Genes are given as human symbols even where the study used another organism, and not in the table's order.

Genes (29): CD38 CX3CR1 CCR7 NCAM1 IL6ST CCR5 IRF8 CR1 CD19 CD4 THBD CSF1R CD33 CCL2 PTPRC S100A9 CLEC7A TREM2 ADGRE1 CEACAM8 IL6 ADGRG1 ITGB3 CXCR3 CD74 CD37 HTATIP2 ABCA7 CD14
Column: EJI-51-2691-s001.docx-0-Panel_A_Target
Caption: two mass cytometry (CyTOF) antibody panels, covering 64 unique surface and intracellular markers (Table **S1**)  Supporting Information  Click here for additional data file

Genes (25): FAS AXL ICAM1 CD47 CCR2 CD163 CD44 CSF1R ADGRG1 CD14 SPP1 CCL4 HAVCR2 CD68 MS4A4A TIMD4 FCGR1A CSF2RA MRC1 NCAM1 SIGLEC1 CD274 LRP1 CD4 NFATC2
Column: EJI-51-2691-s001.docx-0-Panel_B_Target
Caption: two mass cytometry (CyTOF) antibody panels, covering 64 unique surface and intracellular markers (Table **S1**)  Supporting Information  Click here for additional data file

Paper: PMC9292529
